Source: Rummagene, which extracts columns of genes from supplementary tables. Genes are given as human symbols even where the study used another organism, and not in the table's order.

Genes (109): ZBTB7C DHX58 RPL3L NELFA SEC23IP ZNF274 B3GNT5 INPP5E SLC41A1 PALD1 KIAA2012 NOS3 SLC26A8 SPATA2L PLCH2 FOXP2 CAPG DOCK11 CMTM1 GRWD1 TBX18 RPL39 DYRK2 RPS14 LRRN2 TNFRSF10D ERCC6 PES1 RETREG3 SNRPG SAT1 PYY SYTL3 EML4 DNAJA4 SLC5A11 NRF1 PKD2L1 CAD SP1 PLEKHH1 XKR5 SH3TC2 KIF12 TRIM61 ROBO2 DMKN TRAPPC10 ATP6V1B2 PGM5 ZNF667 RHOF FGD2 EIF3L NAT16 FXR2 AQP2 HJURP JUN CARM1 PARD6A POLR3B RPS27A APOL6 CCDC17 NARS1 ZW10 PPP1CA MBD1 WWP1 MGST3 DLK1 KCNN3 AK5 CLN8 JMJD6 LIPM SYNJ1 MAP3K20 POU5F1B OPRD1 ANO6 TTC4 SP140 FEM1B MATN3 SYT16 SLC35D4 CUL5 LAGE3 MAFF AFG3L2 SZRD1 NEDD1 H2BC10 MARCHF3 PRDX2 EVPL NUDT22 CD163L1 CHCHD7 KIDINS220 STXBP6 PITRM1 CYTIP ANAPC13 SLC44A2 BRD1 ARHGAP32
Column: 41398_2025_3607_MOESM2_ESM.xlsx-ALL-gene_name; 41398_2025_3607_MOESM2_ESM.xlsx-protein-coding-gene_name

Genes (31): PPP2CA SET SUPT16H TOP2B XRCC6 HNRNPUL2 EXOC3 HNRNPD HNRNPU MCM4 GFAP CCT4 CSDE1 DCC DLG2 GIGYF2 PABPC1 HUWE1 CDH13 PRKDC DPP6 PXDN SRSF1 SF3B1 SOD1 SYNCRIP PSMD6 CLASP1 RPL10 PSMD11 NRXN1
Column: 41398_2025_3607_MOESM3_ESM.xlsx-S3-Unnamed_28

Genes (11): EEF1A1 HSP90AA1 ALB FASN CCT3 CCT5 KPNB1 CCT2 PDCD6IP EEF2 HSP90AB1
Column: 41398_2025_3607_MOESM3_ESM.xlsx-S3-Unnamed_29

Paper: PMC12514172
